Source: Rummagene, which extracts columns of genes from supplementary tables. Genes are given as human symbols even where the study used another organism, and not in the table's order.

Genes (24): B3GAT1 CD14 CD19 CD226 CD27 CD274 CD33 CD4 CD69 FAS IL7R ITGAM KLRC1 KLRC2 KLRK1 LAG3 NCAM1 NCR1 NCR3 PTPRC SELL TIGIT TNFRSF9 TNFSF10
Column: Table_1.docx-1-Usage
Caption: baseline, post treatment and upon progression. Patient characteristics are listed in Tables 1 and **S1**  Click here for additional data file

Paper: PMC9992642
